Paper: PMC5251313
Gene lists read by software from the paper's tables and supplementary files (Rummagene). Names were converted to human gene symbols, whatever the organism studied; row order is not kept.

Column: 12864_2016_3451_MOESM3_ESM.xlsx-Supplementary_Table_3_txt-refGTF_file_ref_gene_id
Genes (828): EDN1 IL10 SLC5A1 TXN CAV1 HSP90AA1 UBA52 CLOCK SCG2 HAPLN1 CTNNB1 CALCA NUP50 SCN5A LAMTOR1 SLC8A1 SLC10A6 FGFR2 AR TNFSF13B KLRD1 NUP35 FOXP3 GSTA3 CUL2 PDCL3 STRN3 CHEK1 CYP11A1 THBS2 FBXO9 FOXC2 BCHE SOD2 RFC5 SLITRK6 CDC123 ALOX5AP CYP19A1 NMI ACKR3 RAPGEF6 CD48 LAMC2 PLEKHA8 FSHB CA3 SMIM18 SELE LITAF NR5A1 TLR7 RPL35A PTGDS CASR CS BPIFA2 NR3C1 GOLGB1 PTGS2 PRSS35 CD68 TNFAIP6 MDH2 SAMD9L FABP2 RAG1 CDH11 ASIC2 KITLG GM2A EPO PTGS1 FCAR CELF1 SOCS4 ZBTB9 DDX46 NEMP1 IL6ST SSR3 CSF1R PCBP1 DLD ZKSCAN1 PRKAG3 RBM12 CXCL1 SCX PRKAB2 CASP8AP2 SSR2 RAB30 SLC2A2 ARF4 ZDHHC16 IDH1 TBC1D15 ACTB BMP7 TYRP1 SARNP ISLR HPS5 IGFBP6 DKK1 TXNRD1 KATNA1 COA4 PYGL POLD3 HRH1 VEGFA CA6 PRKAB1 PITPNC1 CLU ZMYND11 KCNJ11 CD2 CNR1 FSHR ZMPSTE24 TYW2 RSPO3 KBTBD6 TIPIN DCAF13 MB RNASE10 CFAP97 KIT STK17B USP9X HSD3B1 WARS2 MANF GBP5 ERBIN PRNP PMP22 METTL1 RAB8B CLCA1 RTCB LDHA SELP PADI2 CLDN12 ZNF518B GSDME TMEM156 RLIM IGF2 FDPS EDNRB MS4A1 IL18 RABGAP1L GAPDH AMELX OAZ2 ACAA2 EIF4G1 SEPHS2 KISS1 PNMT IL15 RMI1 MMP3 UBC SMAD1 OASL ROCK1 FTL PLAUR LYST CDC42 PDCD11 HAS2 P2RY2 FBXW7 SLC2A1 PTGER2 PPAT ADAMTS4 GSN FEN1 TNFSF12 PRKAA2 CPT1A SLC35G2 RPLP0 IL7R NEGR1 TATDN1 NHLRC1 CDH13 TLR9 EBAG9 PIGR NPPA RAP1B BBS12 PRKDC SOD1 MITF CCDC146 ESF1 SPC25 ATXN3 TFRC RPL7 RNASE1 MIA HSD11B2 OAS1 NFYB MPEG1 ATP5MC3 STS TES FST OS9 PRMT3 CNR2 SGMS2 CYB5A IL1A SCGB1A1 LEP RRP15 CAPZA2 ANXA2 C9 ZNF558 RBM8A GJB1 MRLN TNFRSF14 UCHL1 MAMLD1 SEPHS1 TAF2 CXCL9 NMNAT1 CASP4 SDF2 GSPT2 CHGA KLHDC7A RASAL2 ANXA1 IL12B TRPV5 SLITRK1 TBCE COX4I2 MTERF2 ZNF24 PRKAG1 QKI CRYAA CD14 DUS4L ARL4A INIP SLC16A1 SAMD9 MAB21L1 CDC25A PHTF2 NCR1 COL14A1 FLT1 ADORA2A TRIM36 TMEM185B APC PDC KCNA6 PNMA3 DUSP29 TWIST1 MRPL48 KCNA1 TAGLN MYCBP2 EFNB3 BLVRA ITGA2B DNAJC27 IL2RA CPNE1 CPSF2 EEF1G WWP2 GCNT1 HTR3A PRPF18 PSMD4 S100A6 TPH2 SLC25A5 PLA2G10 CFTR SMAD5 LTF STARD3NL CALB1 MAP3K2 IL5 MX1 PTGFR SAA1 SCAPER USP3 TMSB4X SELENOI CASP1 CNTRL ENO1 RPS12 ECHDC1 NR5A2 ACVR2A TNNI3 CALCB XRCC2 CCR5 FABP3 CHIT1 GZMB TNF POU3F4 SEC22A IL1RN EEF1A1 AOX1 RBP4 GPD2 GOSR1 ADIPOR2 ERAP2 IL4R PSMA3 HPGD CIAO2B TMEM200A LIG4 GTF2A1L MSTN TF HIGD1A OAZ3 UBE2E3 IFRD1 PVALB FMOD PRRC2C RPS26 ELFN2 DIO2 FGF1 RHOA RXFP2 SSH2 TBCCD1 ZFP69 SLC4A2 CYP27B1 RANGAP1 VIM PTCH1 TP53 THOC7 LY96 CAB39L C1QTNF7 TRIM34 TAF1D PMEL UBE2N LDHB TMED7 CHADL UFL1 SMIM12 S100A7 SCN2A HK2 HBB FPGT CCNT1 CD1D SOCS6 CISD1 UBE2V2 ALB SNRPB2 SERPINB10 EXOC8 PTGES PYGM NDUFA5 S100A10 ATM PLA2G4B RSPO1 SYNJ2BP GPX2 ZBTB22 GLI1 EIF5B SNX22 CCL5 ZNF507 TCEAL8 PIGK OPN1LW SLC9A2 TGFBR2 DAP3 CXCL11 MAOA ADRA2B HEATR5A CCP110 TLR2 ASB3 TNFSF13 TPMT HSPA1A SOAT1 PAQR8 RPF1 ERAP1 MYF5 DNTTIP2 ACTR6 TLNRD1 MLN ENO3 CPAP EPM2AIP1 KCNH2 NXF1 CTSG RPLP2 DEFB1 RAI2 CA12 ADAM17 SRSF7 NSMAF TXNL4A TIMM10B PEG10 USP26 HTR1A MMP9 CCL13 TICAM2 SELENBP1 ATP1A1 CSPP1 ANG STAT3 SELENOS ASIP DNASE1 SELENOW PTHLH KCNF1 VWF LRRFIP2 GRIA2 CCDC90B HNRNPK TMEM68 GTF2B OAS3 RPL18 SLC11A1 RSU1 PDE3A PECAM1 SELPLG SLC4A1 SLC5A3 PTPRC SLCO2B1 CCND2 RPS4X OAS2 ITGAX EDNRA CD53 ZNF518A LGALS8 CXCL2 CXCL10 HTR4 TAOK1 SLC10A5 RAB2B FGF7 PHKB PAX5 FAU SSB RAP1A MC1R GSTA1 P2RY11 GH1 MRGPRF TRIM56 CEP63 CEPT1 ZBTB34 PFKM COL2A1 OXCT1 PIP5K1A RSPO2 VPS36 KBTBD7 IGFBP5 ANKRD34A CTTNBP2 CCDC59 SCN4A BMP4 CSF3 STMN1 NRAS GABPB1 EIF4E2 BRD1 BGN NPY5R SELENOP TSLP GYS1 SDHB STK31 INHA FIBIN CXCL8 CYP17A1 AKAP11 SLC2A5 TMEM265 COPS5 ZHX2 RPL6 FASTKD5 SUGT1 EIF3E HTR1B TLR6 CD44 PAFAH1B2 KCNE1 UBE2D1 IGF1 NME7 DZIP3 MMUT KLHL9 SLC30A5 ACP5 ASIC3 HSPA9 GHITM BET1 FCER1A VDR ZNF391 DAB1 AMIGO2 WNT2 AIMP1 SNUPN GPX3 TCEAL9 SFTPB POLH FILIP1L CCNG1 PRKAG2 CXCL6 GRB2 TIMP3 RHOT1 MYH2 PARP11 SPARC PPARA MRPL45 PLA2G4A DDX53 CNIH4 MYH7 SLCO1A2 BDNF B2M DCAF12L2 KLHDC10 EOGT CDC5L ANKRD34C TLR3 SDCBP MPHOSPH8 NUP37 MYH1 ATP5MC1 MMADHC CWC15 COXFA4L3 SLC26A3 ITGB3 CALM2 PPIL3 HSPA8 AKR1C3 LRRN2 GPRIN3 CYP2A13 RPF2 ALG8 PABPC5 SMC3 PPP6R3 SERPINF1 ATP2B4 FCER2 SLC26A2 IFI44 TIMM17A ZNF70 ESR1 ZBTB39 CREB1 PDE4D MSRB1 NUF2 MPZ CNOT9 CCL11 CORT HELZ CEP290 TLR1 PRKD3 TMSB10 LAP3 HMGB1 AGL EIF2AK2 ATP6AP2 HNRNPA1 ATG13 RWDD1 LRRC8D TNMD ARL6IP5 FEZ1 FIGNL1 ZBED4 ST7 RET CERS6 SCN3B AKAP9 RBM12B NUCB2 SELENOM NME2 VDAC3 RPL5 RSF1 IKBKG SLC2A4 RNASEL FASLG TNFRSF13C ANKRD34B EIF4EBP3 DHCR24 HAT1 GIT2 STAR S1PR1 IL6 COG3 XIRP1 ADRB2 ZCCHC12 IL13 SSTR1 PDP2 EIF4ENIF1 SERPINB1 CD19 LHB TRIM6 CENPK PLRG1 SRSF5 CRISP3 CYCS PWWP3B CD40 TMEM167A RBPJ CCL2 CCL8 DRD1 TRIM59 EDN2 SNRNP200 CD28 CCL3 SC5D SH3BP5L IL1R1 ITGB1 SH3BGRL3 GJA9 RPSA CRISP2 PNMA1 NME1 IL1B PHF20L1 APAF1 SYNE1 CEP162 RGN SOCS3 MATR3 LUM MMP1 DNAJC28 CASP3 RAB3GAP2 DCTN6 ST13 JCHAIN CCR2 TLR4 GPR171 YIF1A DCN TNNI3K PRORP SELENOK MET COMP ZC3H11A FGF2 COMT CHML HTR2A IKZF2 ASZ1 PAM ATP2A2 RBM26 RGS2 GFAP ABCC1 HSD17B4 EIF4G3 ITGA1 EIF3H TIMP1 HRH4 POR BMAL1 SEC24C RASSF4 BSG RIDA GPX6 NAP1L3 PPARD RGS1 STON1 ARL1 IL23A ZFYVE16 RANBP6 TRAF3 SRSF1 ARMC1 RAP2C CAV2 THBS1 TLR8 EFNB2 PSIP1 TBPL1 DOCK8 CIAO2A CSN3 ANKHD1 MAOB ZNF324 CCNB3 TGFB1 PKM GBE1 GJA1 ATP6V1C1 INHBA JKAMP IL4 PLD1 PARS2 HAMP TSPAN3 ZNF510 ELOA ENHO
